Paper: PMC10063665 (part 2 of 9)
Gene lists read by software from the paper's tables and supplementary files (Rummagene). Names were converted to human gene symbols, whatever the organism studied; row order is not kept.

Column: 42003_2023_4683_MOESM7_ESM.xls-Genome_wout_short-l_Gene_ID
Caption: for those involved in neurodevelopment and neurodevelopmental and neurological disease (Fig. 1f, Supplementary Data **4**)  Supplementary Data 4
Genes (1494): AADAT, ABAT, ABCA10, ABCA12, ABCB5, ABCC10, ABCC12, ABHD15, ABI2, ACAD11, ACBD3, ACE, ACER3, ACKR5, ACOT11, ACSL3, ACSM4, ACTR3C, ACYP2, ADAM20, ADAM23, ADAMTS14, ADAMTSL5, ADCY10, ADGRL2, ADGRV1, ADIG, ADIPOQ, ADORA2B, ADRA1A, AEBP2, AFF1, AFG1L, AFTPH, AGBL4, AGFG2, AGGF1, AGL, AGPAT3, AGR2, AHCYL2, AHI1, AIP, AIPL1, AKAP7, AKAP8L, AKAP9, ALDH1A1, ALDH1B1, ALDH2, ALDH3A2, ALG10B, ALOX5, ALPL, AMDHD1, AMER1, ANAPC1, ANK2, ANKDD1B, ANKHD1, ANKRD2, ANKRD28, ANKRD55, ANKS6, ANOS1, ANXA3, AP3B1, AP5B1, APAF1, APBA2, APLF, APLP2, APOBEC1, APOH, AQP10, AQP11, AQP3, ARFGAP2, ARFGEF1, ARHGAP28, ARHGAP31, ARHGEF38, ARID1A, ARID1B, ARL11, ARL17A, ARL6, ARL8B, ARPP19, ARRDC2, ARRDC3, ASB3, ASIP, ASNSD1, ASPA, ASRGL1, ASXL2, ATAD2, ATF2, ATF7IP, ATG10, ATIC, ATOX1, ATP11A, ATP13A3, ATP1B1, ATP2A2, ATP2C1, ATP5PF, ATP6V0A1, ATP6V0A4, ATP6V1C1, ATP8A2, ATRN, ATXN2, AXDND1, AXIN2, B3GALT1, B3GNT6, B4GALNT2, BACE1, BAK1, BAMBI, BBS5, BBS9, BCAS3, BCAT1, BCKDK, BDP1, BEND6, BEX4, BHLHA9, BICDL1, BIRC6, BLTP3A, BOC, BOLA3, BPIFA2, BRAT1, BRINP3, BRMS1L, BRWD3, BTBD3, C10orf67, C13orf42, C1orf94, C2, C3orf70, C3orf80, C4B_2, C5orf15, C6orf15, CA6, CAAP1, CABIN1, CACHD1, CACNG3, CADM2, CALML4, CAMK1D, CAMKK1, CAMP, CAMTA1, CAP1, CAPRIN1, CASP10, CASP12, CASP6, CASP8, CASR, CATIP, CATSPERD, CAVIN2, CBFA2T2, CC2D1B, CC2D2B, CCDC121, CCDC122, CCDC124, CCDC138, CCDC148, CCDC42, CCDC6, CCDC66, CCDC7, CCDC83, CCDC86, CCDC87, CCDC91, CCM2, CCN6, CCNB1IP1, CCNDBP1, CCNF, CCT6B, CD160, CD274, CD2AP, CD3D, CD47, CD81, CD84, CDC25A, CDH17, CDH18, CDHR1, CDK5R2, CDK7, CDKN2C, CDKN3, CDO1, CDRT15L2, CEBPE, CENATAC, CENPV, CEP128, CEP192, CEP57L1, CEP70, CEP78, CETN1, CFAP92, CHD1L, CHD7, CHEK2, CHGA, CHM, CHRDL1, CHST11, CHST2, CHST3, CIDEA, CISD1, CLCN3, CLDN14, CLDN18, CLDN4, CLEC12A, CLEC2L, CLK4, CLPP, CLVS2, CMKLR2, CMTM8, CNBD1, CNIH4, CNKSR3, CNNM3, CNOT10, CNOT2, CNTLN, CNTN4, CNTN5, COL12A1, COL21A1, COL26A1, COL9A1, COLEC11, COMMD9, COQ2, COQ7, CORO1A, COX7B2, COXFA4, CPA6, CPSF4, CRAMP1, CRB1, CREBL2, CRK, CRLF3, CSF2RA, CSMD2, CST7, CSTF2, CSTF2T, CTNNA1, CTNNA3, CTNNBL1, CTNS, CTSE, CTSK, CTSS, CUEDC1, CUL2, CUX2, CX3CR1, CXXC4, CYBB, CYCS, CYLC2, CYP1A2, CYP1B1, CYP26C1, CYP27C1, CYSLTR1, DAAM1, DAB2, DACT1, DCAF12, DCANP1, DCBLD2, DCP2, DCPH1, DDC, DDX1, DDX3Y, DDX4, DEFB108B, DEFB115, DEFB123, DENND2C, DGCR6, DHFR2, DHX40, DHX8, DISP3, DLD, DLEC1, DLG2, DMRT3, DMRTA2, DMXL1, DNAH12, DNAJB13, DNAJC1, DNAJC10, DNAJC15, DNAJC25, DNMBP, DNMT3B, DOCK1, DOCK4, DOCK5, DOK2, DORIP1, DPP6, DPYSL5, DRC1, DRC3, DTD2, DTL, DTNBP1, DTWD1, DUSP16, DYNLL2, DYNLRB1, DYNLT2B, DYSF, E2F2, E4F1, EAPP, ECE1, ECHDC2, EDARADD, EDNRA, EED, EEIG2, EFCAB7, EFEMP1, EFNA5, EGFR, EHBP1, EIF1AY, EIF2AK4, EIF2B4, EIF2S1, EIF3B, EIF3C, EIF3CL, EIF3H, EIF4G3, ELAPOR1, ELK3, ELOC, EMB, EML6, ENO1, EPC1, EPHA3, EPHX1, EPHX4, EPOP, ERBB3, ERBB4, ERBIN, ERCC4, ERICH5, ERICH6B, ERLIN1, ESR1, ESS2, ESYT2, EXOC4, EXT1, F2RL1, FAF2, FAIM2, FAM107A, FAM117B, FAM120C, FAM133B, FAM151A, FAM153A, FAM177A1, FAM181B, FAM220A, FAM221A, FAM236A, FAM47C, FAM90A1, FANCD2OS, FASLG, FASTKD5, FAT3, FAXC, FBXO33, FBXO47, FEM1B, FGD4, FGF10, FGF16, FGF18, FGF2, FGFBP1, FH, FHIP1A, FHIP2A, FHIT, FICD, FIP1L1, FKBP11, FKBP14, FLACC1, FLG, FMNL2, FNIP2, FNTA, FOXA1, FOXB2, FOXE1, FOXK1, FRAS1, FRAT1, FRK, FRMD6, FRS2, FSTL5, FUCA1, FUS, FXYD4, FYTTD1, FZD1, FZD2, FZD4, GALNT15, GALNT2, GALNT4, GALNT7, GALNT8, GAPVD1, GARIN1B, GASK1B, GATM, GBE1, GDNF, GDPD2, GEMIN6, GGPS1, GIMAP7, GIMD1, GINS1, GJB7, GJD4, GK, GKAP1, GLP1R, GLRA2, GLRA3, GML, GNAQ, GNG10, GNGT1, GNL1, GNRH2, GOLGA7B, GOLGB1, GOT1L1, GPA33, GPATCH2, GPD2, GPER1, GPHN, GPHRB, GPLD1, GPM6A, GPR12, GPR146, GPR18, GPR34, GPR45, GPR52, GPR85, GPX6, GRAMD1C, GREB1L, GRIA1, GRIK1, GRK5, GSC, GSTA5, GSTT2, GTF2A1L, GTF2H2C, GTSF1L, GUCY1A2, GULP1, GXYLT2, GYPC, H1-0, H4C12, HAL, HAPSTR1, HAT1, HAVCR1, HCAR3, HDAC2, HDAC4, HDAC8, HECTD2, HECTD3, HEMK2, HEPHL1, HERC2, HES2, HFM1, HHEX, HHIPL2, HIPK3, HK2, HLA-A, HLA-C, HLA-DPA1, HLA-DQA1, HLA-E, HLA-F, HMBOX1, HMGCR, HMGN5, HNRNPA0, HNRNPA2B1, HNRNPK, HNRNPLL, HNRNPR, HOMEZ, HORMAD2, HOXA1, HPF1, HPS6, HRAS, HRNR, HS2ST1, HS6ST1, HSF2, HSPB3, HSPBAP1, HTN1, HTR1B, HTR1E, HUS1, HUWE1, HYAL2, HYLS1, IARS1, ICA1L, IDNK, IFT56, IGBP1, IGF1, IGLL1, IGSF11, IKBKB, IL17REL, IL1RAP, IL1RN, IL6R, IL9R, IMPA2, INIP, INPP5B, INPP5F, INTS13, INTS4, INTU, INVS, IPO5, IQCF2, IQGAP2, IRAK3, IRF2BPL, IRS2, ISX, ITGAD, ITGAM, ITGB5, ITIH6, ITLN2, JAG2, JARID2, JCAD, KALRN, KANSL2, KCNA4, KCNAB1, KCNC2, KCNE3, KCNE4, KCNF1, KCNH3, KCNJ4, KCNK2, KCNK3, KCNT2, KCTD12, KCTD7, KCTD8, KDM2A, KDM3A, KDM4C, KDM6A, KHDC1, KIAA0232, KIAA0825, KIAA1614, KIF13A, KIF16B, KIF27, KIF2C, KIF3C, KIF5B, KIF9, KIFC1, KLF12, KLF8, KLHL18, KLHL24, KLHL3, KLHL35, KLHL4, KLHL41, KLRG2, KMT5A, KRABD1, KRABD4, KRT75, KYNU, LACTB, LALBA, LAMP5, LANCL2, LARP1B, LCE5A, LCOR, LDB2, LETM1, LGALS8, LGR6, LGSN, LIMCH1, LMBRD1, LMCD1, LOXL4, LPIN1, LPIN2, LPO, LRBA, LRCH1, LRFN5, LRIG2, LRMDA, LRP11, LRP4, LRRC30, LRRC32, LRRC37A, LRRC37A2, LRRC4C, LRRC63, LRRC70, LRRC74A, LRRC8D, LRRTM2, LRRTM4, LRTM2, MACF1, MACROH2A2, MAGEB18, MAGEE1, MAGT1, MAN1A2, MAN1C1, MAN2A1, MAN2B1, MANF, MAP1B, MAP3K1, MAP3K19, MAP4, MAPKAP1, MARCKS, MARK1, MARS2, MAST2, MATCAP2, MATN1, MBOAT1, MCCC2, MCHR1, MCHR2, MDFI, MED1, MED27, MED30, MED9, MEGF9, MELTF, MET, METTL27, METTL2B, MFAP5, MFSD2A, MFSD6, MGAT1, MICU2, MIIP, MKKS, MKRN1, MMACHC, MNMIP1, MORN3, MOS, MOV10, MPI, MPZ, MRGPRX3, MRLN, MRM2, MRNIP, MROH1, MROH8, MRPL15, MRPL21, MRPL45, MRPL48, MRPL51, MRPS33, MS4A1, MS4A12, MS4A13, MS4A2, MS4A8, MSANTD1, MSANTD3, MSH2, MTA3, MTDH, MTFR1, MTMR12, MTMR14, MTMR3, MUC19, MUC22, MXRA7, MYBL2, MYCL, MYH13, MYH9, MYL2, MYLK3, MYO5A, MYOM1, MYOM3, MYRFL, MYRIP, NAA11, NAA30, NAALADL2, NABP1, NALCN, NALF2, NANOS1, NANP, NAPG, NARF, NAV2, NAXD, NBEA, NBEAL1, NBEAL2, NBPF4, NCKAP1L, NCOA3, NCOR1, NDFIP1, NDUFAF1, NDUFAF5, NDUFB3, NDUFB4, NDUFV2, NECTIN1, NEK3, NEK5, NELL1, NEO1, NETO2, NEU1, NEU2, NEURL3, NEUROD6, NEXN, NF2, NFE2L3, NHS, NHSL2, NIPAL4, NIPBL, NIPSNAP1, NKAIN1, NKAIN3, NKIRAS1, NKX6-3, NLRC4, NNT, NOCT, NOL11, NONO, NOX5, NPEPPS, NPFFR1, NPIPB7, NPL, NPM2, NPTXR, NR2E3, NR4A2, NR5A2, NRARP, NRBF2, NRGN, NRIP3, NRN1, NRSN1, NRXN1, NRXN3, NSL1, NTM, NTRK2, NUAK1, NUBPL, NUDT10, NUSAP1, OCA2, ODAD4, ODF2L, OGFRL1, OMP, OPHN1, OPLAH, OR10J5, OR10V1, OR11H6, OR13A1, OR13F1, OR14I1, OR1E1, OR1G1, OR1L4, OR4C13, OR4D1, OR4F21, OR4K2, OR52B4, OR56A3, OR56A5, OR5M11, OR6C68, OR8B4, OR8K5, OR8S1, OR9Q1, OS9, OSBPL9, OSGEP, OSMR, OSTM1, OSTN, OTOGL, OXA1L, OXT, P2RY2, P3H1, PABPC1L2A, PABPC3, PABPC5, PACRG, PAIP1, PAIP2B, PALB2, PALM2AKAP2, PALMD, PAPLN, PAPPA2, PARG, PARK7, PARN, PARP8, PARPBP, PBLD, PBX1, PBX3, PCBD2, PCDH11Y, PCDH8, PCED1A, PCF11, PCMTD1, PCSK5, PDE6B, PDK1, PDZD2, PELI1, PEX26, PEX5L, PFKFB3, PFKFB4, PFKP, PGA3, PGAM4, PGBD2, PGCKA1, PGM2, PGM2L1, PHC2, PHF8, PHLDA1, PI16, PIAS4, PIF1, PIGBOS1, PIH1D2, PIK3CA, PIN4, PKD2L1, PKDCC, PLA2G4E, PLCB1, PLCE1, PLEKHA5, PLEKHB1, PLEKHG1, PLOD2, PLPP4, PLPPR4, PLSCR4, PNPLA8, PNRC1, PNRC2, POFUT2, POLA2, POLH, POLQ, POLR2D, POPDC1, POR, POTEA, POU5F1B, PPARD, PPARGC1B, PPDPFL, PPFIA1, PPHLN1, PPIC, PPIG, PPIL2, PPM1B, PPM1D, PPM1F, PPME1, PPP1R12B, PPP1R2C, PPP1R3G, PPP1R8, PPP2R5A, PPP4R3C, PPP6C, PPP6R3, PRAMEF10, PRAMEF13, PRAMEF19, PRAMEF20, PRAMEF8, PRAMEF9, PRDM1, PRDM14, PRDM2, PRDX4, PRIM2, PRKAA1, PRKAR2A, PRKCA, PRMT6, PROC, PROCR, PROM2, PRPF38B, PRPH, PRPSAP2, PRR13, PRRT3, PRSS21, PRSS23, PRSS48, PRTFDC1, PSIP1, PSMA6, PSMG1, PTBP2, PTCHD3, PTGES3, PTH2R, PTHLH, PTPN12, PTPN20, PTPN4, PTPRC, PTPRF, PTPRG, PTPRJ, PTTG1IP, PURB, PUS1, PUS7, PUS7L, PXDNL, PXMP4, QRFPR, QTMAN, R3HDM1, RAB39A, RAB3C, RAB3D, RAB3GAP1, RAB3IP, RAB6B, RAD23B, RAD54B, RAD54L, RAD54L2, RAI14, RALGAPB, RANBP17, RAP1A, RAP1B, RASGRF2, RASGRP2, RB1CC1, RBL1, RBM17, RBM45, RBM5, RBMS2, RBSN, RC3H1, RC3H2, RCBTB1, RCOR3, RD3, REM1, REPS2, REXO4, RFC5, RFLNA, RGS11, RGS22, RGS7BP, RGSL1, RHBDL3, RHOH, RHOJ, RIPK2, RLIM, RMDN1, RMI2, RNASE10, RNASEL, RND1, RNF103, ROBO1, ROBO2, ROCK2, RORB, RPL11, RPL26, RPN2, RPP14, RPS10, RPS15A, RPS23, RPS3, RPS7, RPTN, RPTOR, RRAGA, RRAGC, RSKR, RSL24D1, RTP3, RXYLT1, RYR2, S100A16, S100PBP, S1PR3, SASH1, SCAF8, SCAMP1, SCGB1D4, SCGB3A1, SCGN, SCN8A, SDF2, SDR16C5, SDR9C7, SEC23B, SEC24D, SEC61G, SEC63, SEH1L, SEL1L, SELENOH, SEMA3E, SEMA6D, SENP5, SENP6, SENP8, SERAC1, SERPINE1, SETD4, SETDB1, SETDB2, SFI1, SFMBT2, SFRP1, SFT2D2, SH2D4B, SH3YL1, SHANK2, SHLD1, SHLD2, SHMT1, SHROOM3, SI, SIMC1, SIPA1L2, SIRT4, SLAIN1, SLAIN2, SLC13A2, SLC16A1, SLC16A2, SLC17A8, SLC24A2, SLC24A4, SLC25A12, SLC25A17, SLC25A18, SLC25A43, SLC26A1, SLC27A2, SLC2A11, SLC30A10, SLC30A5, SLC35A5, SLC35E4, SLC35F1, SLC35G2, SLC35G5, SLC38A1, SLC39A10, SLC45A4, SLC47A2, SLC49A4, SLC4A1, SLC5A9, SLC6A5, SLC7A3, SLC8A3, SLC9A1, SLFN5, SLIT3, SLITRK1, SLMAP, SMARCAD1, SMG6, SMKR1, SMLR1, SMTN, SMTNL2, SNAPC3, SNRPD1, SNRPE, SNRPF, SNRPG, SNTA1, SNU13, SNX10, SNX25, SNX27, SNX7, SORCS3, SOX6, SPACA5, SPATA31H1, SPECC1, SPECC1L, SPESP1, SPICE1, SPIN1, SPIN4, SPINK2, SPMIP11, SPMIP2, SPPL3, SPRN, SPRY1, SPSB4, SPTSSA, SPZ1, SRSF6, SSB, SSH1, SSX1, SSX5, ST6GAL1, ST6GALNAC5, ST8SIA4, STAB2, STAM, STAR, STARD9, STEAP4, STIP1, STON1-GTF2A1L, STON2, STOX2, SULF1, SULT1E1, SURF6, SV2C, SYCP1, SYNE2, SYNRG, SYT10, SYT11, TAB3, TACC2, TAF1, TAF13, TANK, TATDN3, TBC1D13, TBC1D14, TBC1D5, TBC1D7, TBX18, TCEANC, TCHHL1, TDRKH, TECRL, TENM2, TENM4, TENT5C, TENT5D, TET2, TEX44, TEX9, TFAP2B, TGFB3, THADA, THAP10, THEMIS2, THOC2, TIAL1, TIAM2, TIGD4, TJP2, TLCD2, TLN2, TLR6, TM4SF4, TMBIM4, TMED9, TMEM114, TMEM164, TMEM167B, TMEM168, TMEM178A, TMEM181, TMEM202, TMEM215, TMEM222, TMEM230, TMEM237, TMEM248, TMEM45A, TMEM45B, TMEM62, TMEM98, TMOD1, TMPRSS5, TMSB4X, TMT1B, TMTC4, TMUB2, TNFRSF8, TNFSF11, TNKS, TNMD, TOMM7, TOP3A, TOR3A, TOX, TP53INP2, TRA, TRAF3, TRAK1, TRAPPC12, TRIL, TRIM33, TRIM4, TRIM49B, TRIM60, TRIM64B, TRIM67, TRIM9, TRIML2, TRIP12, TRIT1, TRMT10C, TRMT2B, TRPV1, TSACC, TSGA10, TSGA13, TSPAN10, TSPAN16, TSPAN18, TSPAN5, TSR2, TSTD1, TTC19, TTC24, TTLL11, TULP4, TUSC3, TUT7, TYW2, UBA6, UBAP1, UBE2U, UBE4B, UBIAD1, UBN2, UBQLN2, UBR1, UBR2, UBR3, UBXN4, UBXN7, UGGT2, UGP2, UGT1A3, UGT8, UHMK1, UIMC1, ULK4, UNC13B, UNC5D, USP12, USP16, USP22, USP25, USP46, USP9X, UTP23, UVRAG, VAMP4, VANGL1, VASH1, VCAN, VCX, VCY, VEPH1, VEZT, VIPAS39, VN1R5, VOPP1, VPS11, VPS13B, VPS35, VSTM2A, VWA3B, VWA8, WAPL, WARS1, WAS, WDR11, WDR4, WDR5, WDR53, WDR70, WDR89, WDTC1, WFDC11, WNT6, WNT8A, XAGE3, XRCC2, XYLT1, YAF2, YIPF6, YIPF7, YJU2B, YWHAZ, YY1, ZAN, ZBBX, ZBED3, ZBTB35, ZC3H12B, ZC3H15, ZC3H7B, ZCCHC10, ZCCHC4, ZDHHC11, ZDHHC15, ZFAND2A, ZFAND4, ZFAT, ZFP36L2, ZFP42, ZMAT4, ZMIZ1, ZMYM5, ZNF117, ZNF12, ZNF133, ZNF138, ZNF239, ZNF263, ZNF267, ZNF277, ZNF280B, ZNF286A, ZNF346, ZNF385B, ZNF426, ZNF484, ZNF486, ZNF487, ZNF503, ZNF506, ZNF519, ZNF558, ZNF564, ZNF594, ZNF622, ZNF630, ZNF639, ZNF641, ZNF644, ZNF648, ZNF670, ZNF672, ZNF750, ZNF770, ZNF799, ZNF804A, ZNF823, ZNF827, ZNF90, ZNF92, ZNG1B, ZRANB3, ZYG11B

Column: 42003_2023_4683_MOESM7_ESM.xls-Intragenic_wout_short-f_Gene_ID
Caption: for those involved in neurodevelopment and neurodevelopmental and neurological disease (Fig. 1f, Supplementary Data **4**)  Supplementary Data 4
Genes (710): A3GALT2, ABAT, ABCA10, ABCB5, ABCC2, ABHD12, ABHD6, ABI2, ABL2, ACAD10, ACADS, ACER2, ACER3, ACLY, ACOT11, ACOT7, ACSL3, ACSL4, ADAM19, ADAMTS14, ADCY8, ADGRB3, ADGRD1, ADGRV1, AFG2A, AGAP5, AGL, AGTPBP1, AHI1, AIMP1, AKAP10, AKAP7, AKAP8, AKAP9, ALOX5, AMDHD1, ANAPC16, ANK2, ANKHD1-EIF4EBP3, ANKRD30BL, ANKRD45, ANXA2, APAF1, APLF, APLP2, AQR, ARB2A, ARFGEF2, ARFIP1, ARHGAP19, ARHGAP21, ARHGAP28, ARHGAP5, ARID4B, ARL13A, ARL17A, ARMC1, ARMH3, ARNT, ARRDC2, ASH2L, ASRGL1, ATF2, ATG10, ATG3, ATG7, ATP2C1, ATP5MF-PTCD1, ATP6V1D, ATP7A, ATP8A2, ATRX, AXDND1, B4GALNT2, BCAS3, BCAT1, BDP1, BEND6, BIRC6, BLOC1S2, BMPR2, BORCS5, BRAF, BRWD3, C2CD3, C4orf51, C5orf34, C9, CAB39L, CABIN1, CACNA2D4, CACNB4, CAMK1D, CAMTA1, CAPN5, CAPZA1, CASK, CASP8, CASR, CATSPERT, CBFA2T2, CCDC12, CCDC126, CCDC148, CCDC163, CCDC38, CCDC60, CCDC63, CCDC66, CCDC7, CCDC91, CCNY, CCSER2, CCT3, CD2AP, CD38, CDC123, CDK14, CDK5RAP1, CDK5RAP2, CENPA, CEP112, CEP192, CEP44, CEP70, CFAP20DC, CFAP251, CFAP47, CFB, CHCHD3, CHD6, CHI3L2, CHN2, CLCN3, CLEC12A, CLIC4, CLIP1, CLN6, CNBD2, CNGB3, CNOT6, CNTN4, COBL, COG3, COL19A1, COL23A1, COLEC11, COMMD7, COPG2, CORO1C, CPA6, CPNE4, CRB1, CREBL2, CRELD1, CRLF2, CSPP1, CSTPP1, CTNNA1, CTNNBL1, CYP7B1, CYTH3, DAP3, DCBLD2, DDC, DDX1, DDX23, DEFB124, DLAT, DLEC1, DLGAP2, DMRT1, DMXL1, DNAAF4, DNAH12, DNAH17, DNAH8, DNAJC1, DNAJC25-GNG10, DNAJC3, DNMBP, DOCK3, DOCK4, DOK2, DRC2, DST, DTNB, DTWD2, DYSF, EDARADD, EDEM2, EEPD1, EHD4, EIF2B3, EIF3C, EIF3H, EIF4EBP2, EIF4G3, EIPR1, ELAPOR1, ELF1, ELOVL5, EMILIN2, ENAH, ENTPD1, EPB41L4A, EPHA6, EPSTI1, ERBIN, ERP44, ESCO1, ESF1, ESR1, EXOC6, F11R, FAM117B, FAM120C, FAM168A, FAM20B, FAM234A, FANCD2, FANK1, FBXL20, FCHSD2, FER, FGD4, FGF12, FNIP2, FRMD3, FSTL1, FUCA1, GABBR2, GABRA2, GABRG3, GALNT15, GALNT7, GAPVD1, GATB, GEMIN6, GKAP1, GLDC, GLRA3, GLUD1, GNAQ, GOLGB1, GOLPH3, GOSR1, GPD2, GPHN, GPHRB, GPR15LG, GPR176, GRAMD1C, GRK5, HDAC8, HFM1, HGSNAT, HIGD1A, HLA-DRB1, HOOK3, HS2ST1, HSD17B6, HSPBAP1, HTR1E, HYCC2, IARS1, IFT52, IFT81, IL1RAPL1, INPP5F, INTS4, INTS7, INTS9, IPCEF1, IPMK, IPO11, IQGAP2, IQGAP3, ITFG1, ITGAX, ITGB3BP, ITPR2, JARID2, JAZF1, KATNAL1, KCND3, KCNH1, KCNH7, KCTD8, KDM2A, KDM4C, KDM5B, KDM6A, KDM7A, KGD4, KIAA0232, KIAA1958, KIF15, KIF4A, KIF9, KLHL18, KLHL27, KLHL41, KPNA3, KRABD2, KSR2, LAMA1, LAMA2, LANCL2, LARP1B, LCOR, LCP1, LDLRAD3, LEF1, LETM1, LIMCH1, LIN28B, LLPH, LONP1, LPIN1, LRBA, LRFN5, LRP2, LRP4, LRRC37A3, LRRC49, LRRK2, LYPLA1, MACF1, MACROD2, MAD1L1, MAN1A2, MAP3K19, MAP4, MAPK1, MAPKAP1, MCUB, MED13, MED27, MEGF9, MELK, METTL16, METTL21A, METTL27, MFN2, MFSD6, MIA2, MKS1, MOB3B, MPZL1, MRLN, MROH8, MRPS23, MRPS25, MRS2, MRTFA, MSH2, MSH3, MTA3, MTFR1, MTG1, MYBL2, MYH10, MYH9, MYO1B, MYO5A, MYO9A, MYOT, N4BP2, NAALADL2, NBAS, NBEAL1, NCAPG2, NCOR1, NDUFAB1, NEK1, NEK5, NELL1, NEMF, NF2, NFE2L3, NGEF, NKAIN3, NNT, NOX5, NOXRED1, NPEPPS, NPLOC4, NPM1, NRCAM, NRF1, NRXN1, NRXN2, NSL1, NT5C2, NUP155, NUP37, OAZ3, OCA2, OCLN, OIP5, OPHN1, ORAI1, ORC6, OSBP, OSBPL9, OSGEPL1, OSMR, OTOGL, P3H1, PAAF1, PACSIN2, PAK2, PALM2AKAP2, PARD3, PARN, PARP8, PBX3, PCDH7, PCED1B, PCMT1, PCP4L1, PCSK5, PCYOX1, PCYT1A, PDE11A, PDE1A, PDE4D, PEX5, PFKFB3, PGBD2, PGM2L1, PHF11, PHF8, PHKA1, PI4K2B, PIAS1, PICALM, PIGU, PITPNC1, PKHD1, PLCB1, PLCB4, PLCL1, PLEKHA5, PLEKHA7, PLGRKT, PNP, PNPT1, POC1B, POLA1, POLDIP3, POLH, PPARD, PPHLN1, PPIL2, PPP2R5A, PPP6R3, PRKCB, PRKN, PRORP, PRPSAP2, PRSS41, PSEN1, PSPC1, PTBP2, PTGES3L, PTH2R, PTPN11, PTPN13, PTPN14, PTPN2, PTPN4, PTPN9, PTPRA, PTPRG, PXDNL, QNG1, QTMAN, R3HCC1L, RAB2A, RAB3GAP1, RAB3IP, RAB7A, RABGAP1L, RAD54L2, RALGAPB, RANBP17, RANBP2, RAP1GDS1, RASGEF1A, RBBP9, RBL1, RBM19, RBM6, RC3H2, RCBTB1, RCN1, RCOR1, RELL1, REPS2, RERE, RFTN2, RFX7, RGSL1, RHEX, RMDN2, RNASE10, RNF103-CHMP3, RNF115, RNF180, RNF185, RNF214, RNGTT, RPF2, RPS10-NUDT3, RPS6KC1, RPTOR, RRAGB, RRM1, RSKR, RUBCN, SAMTOR, SAXO1, SCAMP1, SCML4, SCN8A, SCRN1, SCYL2, SDF2, SDHAF3, SEC24D, SEC63, SEH1L, SELENOI, SENP7, SERAC1, SESN1, SFI1, SGMS1, SH3D19, SH3PXD2A, SHMT1, SHPK, SHQ1, SIMC1, SLAIN2, SLC16A9, SLC17A5, SLC17A6, SLC25A12, SLC25A24, SLC30A10, SLC30A6, SLC35F3, SLC37A3, SLC38A9, SLC47A2, SLC66A3, SMOC1, SMYD3, SNAPC3, SNW1, SNX24, SNX25, SNX27, SNX8, SOAT2, SPATA22, SPATA6, SPATC1, SPECC1L, SPICE1, SPRED2, SPTBN1, SQSTM1, SRPRB, SSBP2, SSBP3, ST6GALNAC1, ST6GALNAC3, STAB2, STAG1, STAM2, STARD13, STARD9, STK33, STKLD1, STON1, STON1-GTF2A1L, STRIP2, STXBP5L, SUCLG2, SUCO, SV2C, SVOPL, SYNDIG1, SYNE2, SYNRG, SYTL4, TACC2, TAF1, TAF13, TAFA2, TBCA, TBCD, TCHH, TEC, TENM2, TENM4, TENT5D, TET3, TEX11, THADA, THRAP3, THSD4, TIMD4, TLN2, TM9SF4, TMC1, TMC7, TMEM116, TMEM45B, TMEM62, TMOD3, TMTC4, TNKS, TOM1L2, TOP3A, TRIM16, TRPM6, TSPAN9, TTC33, TTC39B, TTLL5, TULP4, TUT7, TXNDC15, TXNRD1, U2SURP, UBA6, UBAP2, UBE2E1, UBE2W, UBOX5, UBR1, UBR3, UBTD1, UBXN7, UGGT2, UGT1A4, UIMC1, ULK4, UNC13B, USP13, USP9X, UTP14C, UTRN, UVRAG, VAMP7, VEZT, VPS13B, VPS8, VWA3B, VWA8, WAPL, WARS1, WDR20, WDR33, WDR70, WDTC1, WHR1, WNK3, WWP1, XK, XPO7, XPR1, XRCC6, XYLB, YAF2, YARS1, YEATS4, YIPF4, YTHDF3, ZAN, ZC3H11A, ZC3HAV1, ZDHHC11, ZDHHC15, ZDHHC20, ZEB1, ZFYVE9, ZMAT3, ZMIZ1, ZNF138, ZNF263, ZNF442, ZNF486, ZNF487, ZNF512, ZNF560, ZNF662, ZNF680, ZNF709, ZNF791, ZRANB3, ZSWIM5, ZSWIM7, ZYG11A, ZYG11B

Column: 42003_2023_4683_MOESM7_ESM.xls-Intragenic_wout_short-l_Gene_ID
Caption: for those involved in neurodevelopment and neurodevelopmental and neurological disease (Fig. 1f, Supplementary Data **4**)  Supplementary Data 4
Genes (618): ABAT, ABCA10, ABCB5, ABI2, ACOT11, ACSM4, ADAM20, ADCY10, ADGRV1, ADIG, AEBP2, AGBL4, AGL, AHI1, AKAP7, AKAP8L, AKAP9, ALDH1A1, ALDH2, AMDHD1, ANK2, ANKHD1, ANKRD2, ANKRD28, ANKS6, APAF1, APLF, APLP2, APOH, ARFGAP2, ARFGEF1, ARHGAP28, ARL11, ARL6, ARPP19, ARRDC2, ASPA, ASRGL1, ATF2, ATG10, ATP11A, ATP2A2, ATP2C1, ATP6V0A4, ATP8A2, AXDND1, B3GNT6, BACE1, BCAS3, BDP1, BEND6, BIRC6, BOLA3, C10orf67, C2, C3orf70, C4B_2, CABIN1, CACNG3, CALML4, CAMK1D, CAMTA1, CASP6, CASP8, CATSPERD, CBFA2T2, CC2D1B, CC2D2B, CCDC121, CCDC138, CCDC148, CCDC42, CCDC6, CCDC66, CCDC7, CCDC91, CCNDBP1, CCNF, CD160, CD274, CD81, CDC25A, CDHR1, CDK7, CEP128, CEP192, CEP57L1, CEP70, CEP78, CFAP92, CHD7, CHST11, CHST2, CHST3, CISD1, CLCN3, CLEC12A, CLK4, CNBD1, CNKSR3, CNTN4, COL12A1, COL9A1, COMMD9, COQ7, COX7B2, CPA6, CPSF4, CRB1, CREBL2, CRLF3, CSF2RA, CST7, CSTF2, CTNNA1, CTNNBL1, CTNS, CTSE, CUEDC1, CUL2, CYBB, CYP1B1, CYP26C1, DAB2, DCAF12, DCBLD2, DDC, DDX1, DDX4, DEFB123, DLEC1, DLG2, DMRT3, DMXL1, DNAH12, DNAJB13, DNAJC1, DNAJC10, DNAJC15, DNMBP, DNMT3B, DOK2, DPYSL5, DRC1, DRC3, DTD2, DTL, DTNBP1, DUSP16, DYNLT2B, DYSF, ECE1, ECHDC2, EED, EFCAB7, EFEMP1, EHBP1, EIF2AK4, EIF2S1, EIF3B, EIF3C, EIF3H, EIF4G3, ELAPOR1, ELOC, ENO1, ERICH6B, ESR1, ESYT2, EXOC4, FAM117B, FAM120C, FAM151A, FAM220A, FAM221A, FAM236A, FAM47C, FAM90A1, FANCD2OS, FASLG, FASTKD5, FBXO33, FEM1B, FGD4, FGF10, FGF18, FGFBP1, FHIT, FKBP11, FKBP14, FMNL2, FNTA, FRAT1, FRMD6, FRS2, FUCA1, FXYD4, FYTTD1, FZD1, GALNT15, GALNT4, GALNT7, GAPVD1, GDNF, GDPD2, GEMIN6, GGPS1, GIMD1, GINS1, GJD4, GLP1R, GNG10, GNRH2, GOLGB1, GPD2, GPHN, GPHRB, GPLD1, GPR18, GPR34, GPR52, GPR85, GRAMD1C, GTF2A1L, GTF2H2C, GTSF1L, GXYLT2, HAL, HAT1, HAVCR1, HDAC8, HECTD2, HECTD3, HERC2, HES2, HFM1, HMBOX1, HMGN5, HNRNPA0, HNRNPA2B1, HNRNPK, HPF1, HPS6, HS2ST1, HSPBAP1, HTR1E, IARS1, ICA1L, IDNK, IFT56, IGF1, IGSF11, IL9R, INIP, INPP5F, INTS13, INTS4, INVS, IQGAP2, ITGAD, KCNE3, KCNE4, KDM2A, KDM4C, KDM6A, KIAA0825, KIAA1614, KIF27, KIF9, KLF8, KLHL18, KLHL41, KRABD1, LAMP5, LARP1B, LCOR, LETM1, LGALS8, LIMCH1, LOXL4, LPIN1, LPIN2, LPO, LRBA, LRFN5, LRIG2, LRP11, LRP4, LRRC30, LRRC37A, LRRC37A2, LRRC63, LRRC70, LRRTM2, LRTM2, MACF1, MAGT1, MAN2B1, MANF, MAP3K19, MAP4, MAPKAP1, MARS2, MAST2, MATCAP2, MCCC2, MCHR1, MED1, MED27, MEGF9, METTL27, MFSD6, MICU2, MIIP, MMACHC, MNMIP1, MORN3, MOV10, MPZ, MRGPRX3, MRLN, MRM2, MRNIP, MROH8, MRPL15, MRPL45, MRPS33, MS4A8, MSANTD3, MSH2, MTA3, MTFR1, MTMR12, MUC19, MXRA7, MYBL2, MYH9, MYL2, MYLK3, MYOM3, NAA11, NAALADL2, NABP1, NALCN, NBEA, NBEAL1, NBEAL2, NBPF4, NCOR1, NDUFAF5, NDUFB3, NDUFB4, NEK3, NEK5, NELL1, NEU2, NF2, NIPAL4, NKAIN3, NKIRAS1, NLRC4, NNT, NOL11, NOX5, NPEPPS, NPIPB7, NPM2, NR2E3, NRXN1, NUSAP1, OCA2, ODAD4, OMP, OPHN1, OPLAH, OR4C13, OSBPL9, OSMR, OSTM1, OTOGL, P2RY2, P3H1, PACRG, PAIP1, PALB2, PALM2AKAP2, PARG, PARN, PARPBP, PBX3, PCBD2, PCMTD1, PCSK5, PEX5L, PFKFB3, PGAM4, PGBD2, PHC2, PIH1D2, PIK3CA, PKD2L1, PLA2G4E, PLCB1, PLEKHB1, PLPPR4, PNPLA8, PNRC1, POLA2, POLH, POLQ, POLR2D, POPDC1, POTEA, POU5F1B, PPARD, PPHLN1, PPIC, PPIL2, PPM1F, PPME1, PPP1R3G, PPP2R5A, PPP6R3, PRKAA1, PROCR, PRPSAP2, PRRT3, PRSS21, PRSS48, PRTFDC1, PSIP1, PSMA6, PTBP2, PTH2R, PTPN4, PTPRG, QTMAN, R3HDM1, RAB3D, RAB3GAP1, RAB3IP, RAB6B, RAD54L2, RANBP17, RAP1A, RASGRF2, RASGRP2, RBL1, RBM45, RBM5, RBSN, RC3H1, RC3H2, RCBTB1, RCOR3, REPS2, REXO4, RFC5, RGS11, RGS7BP, RHOH, RMDN1, RNASE10, RNASEL, RND1, RNF103, ROCK2, RPL26, RPN2, RPP14, RPS10, RPTN, RPTOR, RRAGA, RSKR, S100PBP, SCAMP1, SCGB3A1, SCN8A, SDF2, SDR9C7, SEC23B, SEC24D, SEC63, SEH1L, SELENOH, SENP5, SENP8, SERAC1, SETDB1, SETDB2, SFI1, SHLD2, SHMT1, SIMC1, SLAIN1, SLAIN2, SLC17A8, SLC24A2, SLC35A5, SLC35G2, SLC47A2, SLC49A4, SLC5A9, SLC7A3, SLC8A3, SMKR1, SMTNL2, SNAPC3, SNRPD1, SNRPE, SNRPG, SNTA1, SNU13, SNX25, SPACA5, SPECC1, SPECC1L, SPESP1, SPICE1, SPMIP2, SPPL3, SPRN, SPRY1, SSH1, ST6GALNAC5, STAB2, STAR, STARD9, STON1-GTF2A1L, SYNE2, SYNRG, TACC2, TAF1, TATDN3, TBC1D14, TDRKH, TENM4, TENT5C, TENT5D, TEX9, TGFB3, THADA, THAP10, TLN2, TMBIM4, TMEM164, TMEM167B, TMEM181, TMEM222, TMEM237, TMEM45B, TMEM62, TMTC4, TNKS, TOP3A, TOR3A, TP53INP2, TRAF3, TRAPPC12, TRMT2B, TSACC, TSGA13, TSPAN10, TSPAN5, TSR2, TSTD1, TTC19, TTC24, TUT7, UBA6, UBR1, UBR3, UBXN7, UGGT2, UGT1A3, UIMC1, ULK4, UNC13B, UTP23, UVRAG, VEZT, VIPAS39, VOPP1, VPS13B, VWA3B, WAPL, WARS1, WDR11, WDR70, YAF2, YIPF7, ZAN, ZBTB35, ZCCHC4, ZDHHC11, ZDHHC15, ZFAND4, ZMIZ1, ZMYM5, ZNF12, ZNF239, ZNF263, ZNF277, ZNF280B, ZNF286A, ZNF346, ZNF426, ZNF503, ZNF506, ZNF564, ZNF750, ZNF770, ZNF799, ZNF823, ZNF827, ZRANB3, ZYG11B

Column: 42003_2023_4683_MOESM7_ESM.xls-Chr1-f_Gene_ID
Caption: for those involved in neurodevelopment and neurodevelopmental and neurological disease (Fig. 1f, Supplementary Data **4**)  Supplementary Data 4
Genes (166): A3GALT2, ABL2, ACOT11, ACOT7, ADGRL4, ADORA3, AGL, AK2, ANGPTL7, ANKRD45, ARID4B, ARMH1, ARNT, ATP6V1G3, ATP8B2, AXDND1, B3GALT2, BATF3, BRDT, CAMTA1, CAPZA1, CCDC163, CCT3, CDC42BPA, CDK18, CENPF, CHI3L2, CHIT1, CLIC4, COL24A1, CRB1, CRNN, CTSS, DAP3, DLGAP3, DNAJC11, EDARADD, EGLN1, EIF2B3, EIF4G3, ELAPOR1, ELAVL4, ENAH, ERO1B, F11R, FAM20B, FMO5, FUCA1, GON4L, GPATCH2, GPHRB, GRIK3, HAX1, HENMT1, HFM1, HORMAD1, HRNR, HS2ST1, HTR1D, HYI, INTS7, IQGAP3, ITGB3BP, ITLN1, KCND3, KCNH1, KDM5B, KLHL27, LDLRAP1, LEPR, LRRC8C, LURAP1, LYPLAL1, MACF1, MAEL, MAN1A2, MFN2, MIGA1, MIIP, MPZL1, MYCL, MYOC, NBPF3, NBPF6, NGF, NMNAT2, NSL1, NVL, OAZ3, OR10J1, OR2T27, OSBPL9, OXCT2, P3H1, PARP1, PCP4L1, PDC, PDPN, PGBD2, PIGV, PLA2G4A, PLPPR4, PLXNA2, PPP1R8, PPP2R5A, PRAMEF10, PRAMEF17, PRAMEF8, PRAMEF9, PTBP2, RABGAP1L, RBP7, RERE, RGS2, RGS8, RGSL1, RHEX, RNF115, RNF19B, RPS6KC1, RPTN, RYR2, S100A11, S100A2, SH2D1B, SIKE1, SLAMF6, SLC25A24, SLC30A10, SLC35F3, SMYD3, SNRPE, SNX27, SPATA6, SRP9, SRSF10, SSBP3, ST6GALNAC3, STX12, SUCO, SYT6, TAF13, TAFA3, TCHH, TENT5B, THRAP3, TIPRL, TMEM69, TNFRSF8, TRIM33, UBE2U, UBIAD1, URB2, WDR47, WDTC1, WNT4, XPR1, YARS1, ZC3H11A, ZFYVE9, ZNF695, ZSCAN20, ZSWIM5, ZYG11A, ZYG11B, ZZZ3

Column: 42003_2023_4683_MOESM7_ESM.xls-Chr1-l_Gene_ID
Caption: for those involved in neurodevelopment and neurodevelopmental and neurological disease (Fig. 1f, Supplementary Data **4**)  Supplementary Data 4
Genes (184): ACBD3, ACOT11, ADCY10, ADGRL2, AGBL4, AGL, ALPL, AQP10, ARID1A, ATP1B1, AXDND1, BRINP3, C1orf94, CA6, CACHD1, CAMTA1, CAP1, CC2D1B, CD160, CD84, CDKN2C, CHD1L, CNIH4, CRB1, CSMD2, CTSE, CTSK, CTSS, DENND2C, DISP3, DMRTA2, DTL, E2F2, ECE1, ECHDC2, EDARADD, EEIG2, EFCAB7, EIF4G3, ELAPOR1, ENO1, EPHX1, EPHX4, FAM151A, FASLG, FH, FLG, FUCA1, GALNT2, GGPS1, GPA33, GPATCH2, GPHRB, GPR52, HECTD3, HES2, HFM1, HHIPL2, HJV, HNRNPR, HRNR, HS2ST1, IL6R, INPP5B, ITLN2, KCNK2, KCNT2, KIAA1614, KIF2C, KLHL27, LCE5A, LGALS8, LGR6, LRIG2, LRRC8D, MACF1, MAN1A2, MAN1C1, MARK1, MAST2, MATN1, MFSD2A, MIIP, MMACHC, MNMIP1, MOV10, MPZ, MYCL, MYOM3, NBPF4, NEGR1, NEXN, NKAIN1, NPL, NR5A2, NSL1, ODF2L, OR10J5, OR14I1, OSBPL9, P3H1, PALMD, PAPPA2, PARK7, PBX1, PDE4B, PGBD2, PHC2, PLPPR4, PNRC2, PPP1R12B, PPP1R8, PPP2R5A, PRAMEF10, PRAMEF13, PRAMEF19, PRAMEF20, PRAMEF8, PRAMEF9, PRDM2, PRMT6, PRPF38B, PTBP2, PTGS2, PTPRC, PTPRF, RABGAP1L, RAD54L, RAP1A, RCOR3, RD3, RGSL1, RNASEL, RPL11, RPTN, RRAGC, RYR2, S100A16, S100PBP, SETDB1, SFT2D2, SIPA1L2, SLC16A1, SLC30A10, SLC5A9, SLC9A1, SNRPE, SNX27, SNX7, ST6GALNAC5, SYCP1, SYT11, TAF13, TATDN3, TCHHL1, TDRKH, TENT5C, THEMIS2, TMEM167B, TMEM222, TNFRSF1B, TNFRSF8, TOR3A, TRIM33, TRIM67, TRIT1, TSACC, TSTD1, TTC24, UBE2U, UBE4B, UBIAD1, UHMK1, USP33, VAMP4, VANGL1, VN1R5, WDTC1, ZBTB40, ZNF644, ZNF648, ZNF670, ZNF672, ZYG11B
